Paper: PMC5446156
Source: Rummagene, which extracts columns of genes from supplementary tables. Genes are given as human symbols even where the study used another organism, and not in the table's order.

Column: pone.0178417.s005.docx-0-Gene_category
Caption: V-type H+ -ATPase, were both identified with high expression level in the gill transcriptome (**S5 Table**)  Osmoregulation related genes and metal transport solute carrier (SLC) family members in the gill transcriptome of Austinograea alayseae.(DOCX)  Click here for additional data file
Genes (15): SLC11A1, SLC39A13, SLC30A2, SLC30A7, SLC30A6, SLC39A1, SLC30A5, SLC39A11, SLC11A2, SLC39A3, SLC30A10, SLC30A9, SLC31A1, SLC39A10, SLC39A9
